Source: Rummagene, which extracts columns of genes from supplementary tables. Genes are given as human symbols even where the study used another organism, and not in the table's order.

Genes (655): LY6E CDC42EP1 EGR2 TREH SMOX DOCK4 KDM4D NRL NIPAL1 LIPF MINDY2 ERAP2 CDKL4 LYPD3 NPHP1 GEM PDGFRA SLC27A3 TIMP1 SYN1 PALD1 LRRC19 PTAFR FUCA1 ITPK1 ENTPD2 FBXO32 PKDCC TNXB ADGRV1 CFAP300 A4GALT ARHGEF3 PEAR1 CLDN1 ACSS1 HAGHL GKAP1 TIMP2 FYN DGAT2 PMEPA1 CDC25B ISG15 ADAM10 PRSS22 PSMB10 EEPD1 APBB1 SLC25A33 HROB UPK3A TSHZ2 MMP19 NR2F1 ANO9 CD59 DPCD NBEA PLEK CTNNB1 AMHR2 GPD1L ESM1 BMF FNDC1 NDRG1 TNFRSF25 DLGAP1 ABCC1 CAB39L LRRC36 LRG1 CRYAB CA13 CFAP54 CLDN2 DENND1C CTSD TMEM132E PCDHB7 AGFG2 FSTL1 ABCA1 NIPAL4 ADGRL1 CCDC30 SLC35G2 USP35 APOA2 ETFRF1 WNT7A HTRA3 CENPF TIMP3 MAMLD1 DOCK9 CYFIP2 WFDC3 DKK3 ACAD11 ETHE1 MARCKS CAVIN1 DCUN1D3 FGFR1 COBL ECE1 ANTXR1 FBLN2 AUNIP CCDC181 IL4R LTBP4 MYH10 MTAP CHN2 IL20RB NOTCH4 ZNF189 ODF2L ERMP1 PCTP PLPP3 DYNC2I2 PPP1R14C TENT5B PDLIM2 OGFRL1 RHOB GALE P2RX1 TCF7 TRIM46 BNIPL AVPR2 RIMBP2 BBOF1 MATN3 GUCY1B1 ISG20 SFTPD TMEM37 OSMR OSM ZNF296 FGFR4 ITGB3 SPSB1 MYO3A PADI1 CFAP206 OSR1 PIK3R1 GADD45B CELSR2 TCF7L1 ITGB7 CCDC172 SACK1A P4HA3 EHMT2 OAS2 PTGS2 PTGER4 MSC TTC21A ACKR3 LGALS2 HSPB8 ACSL3 TFAP2A RINL CAV2 RIPOR3 CDK1 GBP6 PXDC1 KASH5 KCNJ12 CDV3 PDGFB ETV7 MYOZ1 IFT122 NOVA2 P3H2 DUSP10 AIF1L DNM1 OAF B4GALNT4 INSYN1 BPIFA1 GPNMB PCSK4 P2RY2 TLN2 CIMAP2 SYT4 SIGLEC1 SPP1 JAG1 SCAMP5 ACSL5 ITGAM KIF24 COL16A1 ERN2 GNAT1 NOL4L IGSF5 EVI2B DHRS2 PPM1K EPHB2 DOT1L IL18R1 SULT2B1 BCAM COL6A1 MT1E TMCC2 ABCB1 SP100 ABCA12 TRABD2B MYOM1 PLAU TLE1 SLC60A1 SHH IGSF3 CEP89 GNG11 TCTN1 DEGS2 COL5A1 HDAC11 TBXAS1 TXNRD3 ABCC3 PDIA5 CAPN13 RAB27B SEL1L3 GPR157 C5 TSC22D2 FASN ELF3 EVA1C ADM MYRF ICA1 CLDN6 SCGB1A1 MALL CACHD1 DHRS3 IL33R ZNF608 NAB2 PAX2 ABRACL CTNND2 P2RY14 ANKRD1 ALDH1A1 DDX60 MMP13 GDPD5 SLC20A1 PRDX6 RECQL4 YOD1 NHS SMIM3 PI3 ANO1 MYLIP RAPGEFL1 SLC25A20 KIF21B VASN SAA1 GPX2 SCD FRMD4B SRRM4 UPK3B PDE10A FOXA1 INHBB PNPLA3 CEMIP DPP4 ANXA1 GRIP1 ANGPTL4 S100A2 HECW1 LMNA SH3RF3 BCL3 SLIT2 PYGL TMEM86A P4HTM UBE2QL1 IER5 TIAM1 USH1C ARHGAP33 KIAA1614 CLU IL11 FN1 CILP2 RAB32 SLCO2A1 ITM2B TMEM54 CLIC2 PMP22 MILR1 MST1 ZSWIM4 PARP14 SLC39A14 TCF19 GLA VGF CTSE ZNF227 ARL4D RAB7B NID2 TFF1 VAV3 ARMC9 FAM167A CAPN14 G0S2 CATSPER2 RIPOR2 PRRX2 SIPA1 PLEKHG1 SMOC1 CENPU ABCB4 STC2 TMEM97 DTL EGR3 MMP9 TRIB1 FOXF1 EGR1 SLF1 BDNF TLR6 PLCB1 PDE4C ACLY CIMAP1D SMAD3 FRMD3 KCNH3 MIS18A ANOS1 C17orf113 CRADD INHBA LCN2 INSC ID3 BMP1 PRPH KLHL29 DNMT3B LMCD1 PCSK1 HOXA3 INSIG1 LOX ARRDC2 RAB39A TGM2 F11 VEGFC FOXA2 IFITM10 TMEM53 IL1RN SPINK5 ITGB6 SLC2A1 HOPX GAS1 NR4A2 SEMA5A CYTH1 SEMA7A PPM1N RAB6B PDK4 NRXN2 DNAL1 BHLHE40 COL17A1 GLCCI1 CNN2 TP53I11 TMEM255A RHAG ID1 GPR161 VIM CPT1A DUSP4 PLPPR2 CCDC171 NETO2 CFI PID1 HMGB2 GPR87 CP KCNMA1 EXD2 HPSE MEIOB GPR39 ANLN KITLG MGST1 CYP26B1 CCDC80 NPAS1 EPHA4 PINLYP BCAR1 RASGEF1B SPTB GRK3 CD74 SLC39A4 RASA3 RNF122 TSC22D3 SLC6A6 DLL4 YBX2 ABLIM2 PIM2 KIF12 CA5B TRPV2 EZR MLLT11 ZC3HAV1 ADAM33 IL12A APBA2 CDHR2 ARL4C ADAMTS6 B4GALNT2 CCL26 ADAP1 CCL24 EMP3 TBX3 KLHL13 RND3 MYBL1 ASPM PPFIBP2 NCK2 HSD17B13 CDC42EP2 SLC33A2 ACOX3 BNIP3 TTK GABRE DNAJC6 SGMS2 ATRNL1 GALNT6 PPP1R1B BRCA1 RGS2 ZNF397 XIRP1 PHYHIPL JCAD PODXL ARRDC4 ADAMTS9 SEMA3C RAB29 SH3KBP1 C3 NGEF CA12 SDC1 EPHB3 DPEP1 IQSEC1 LMO7 IDH1 ANKRD35 MED12L PRRX1 CEACAM20 NOTCH1 EDN2 CAP2 ABCG1 PTPRU RASL11A AKAP12 SLITRK4 COL27A1 RBP4 CAV1 AXIN2 WNT10A PEG10 BCL2L11 LPCAT3 SMAD7 HERC6 EHD3 MAPK8IP2 ANXA5 GFOD1 CSAD PLAAT3 B3GNT5 SPRY4 RAPGEF3 ZNF395 MAMSTR COL15A1 PLAUR PLEKHA7 SCEL NRIP1 SYT16 PIGR TLR3 VSIR KIF26B PER2 ESCO2 AREG ANK2 ANXA13 MARCHF9 RPS6KA5 ABCC5 NQO1 CD274 ADGRG3 FAM3D RNF144A CYP27B1 OSCP1 ACSL1 DUSP6 XK CD38 FAM20A FAM13C PHLDB3 CCL7 WDR76 SYT13 FKBP1B FANK1 DYNLRB2 IL6ST GPC3 FABP3 NCF4 SNX10 APOL5 MAPRE2 CDSN TMC8 TRANK1 VCAN CHST4 C1S F2RL1 SYCP2 FBLIM1 AFAP1 MAT2A WNT5A CHAF1A MEOX1 PLEC PEDS1 PLEKHA6 ACADL BST1 PLEKHG3 HJURP ZNF502 SUSD1 PLIN2 NRG1 ASTN2 TFPI2 WIPF1 SLC34A3 DGKH FGF21 GJA1 FGFBP1 GALK1 KRT27 RPGRIP1L ING2 RCN1 C2 CCND1 LIMS2 SULF2 FHAD1 SOX4 CITED2 SNAI1 PAX8 CENPV DCBLD2 SHFL HAS2 SFTA2 MGAT5B EVPL RAI14 RAB17 PHLDA1 FLRT2 VEPH1 SCARA3 VASH1 ABCC4 OCIAD2
Column: TBED-2026-2088414-s006.xlsx-sheet1-GeneSymbol

Genes (545): TIMP1 COL6A1 STK10 SFTPD MT-ATP8 EPHB2 HPGD BCAM TFPI2 OSR2 GUCY1B1 ANTXR1 COBL TNFRSF25 ANOS1 CCDC80 MIPEP NQO1 FAT4 LGI3 MYH14 TLR5 SPP1 GDPD5 PRKCH DENND1C SRRM4 KCNMA1 PLK2 B4GALNT4 CXCL10 MEIS2 NGEF DGAT2 ARHGAP42 SLC39A4 SLC2A1 SLC22A17 BDH1 MINDY4 IL24 TGFBR3 MYLIP TREH CDC25B OLFML2A MPP3 DUSP14 ABCG1 ACOX2 ME1 SLC9A7 SEMA3C GPR87 PTPRM FXYD3 TCF7 CLCN4 PPP1R14D DHRS9 LHX6 SLC28A3 PDK4 SECISBP2L IL4R GPC3 CTSD KCNQ1 SLC1A4 HOXA3 LIPF CCL20 ENTPD1 ADGRV1 GALNT12 GAS1 PMEPA1 NLRP3 OSR1 NRXN2 RASGEF1B SYT1 PRR15L CASP4 HHEX ABCA1 KLHL29 RAPGEF3 CIMAP2 MMP13 SMOC1 VGF SCARA3 PI3 HTRA3 IGSF5 PDGFRA RBP4 DYNC2I2 GLCCI1 CYP4A11 SLC35G2 PEDS1 TNXB MARCHF9 MGAT3 CCN2 AVPR2 SLC23A1 SPAAR FBLN2 TRAPPC6A CLDN7 SCD COL17A1 SLC33A2 ADA TSC22D2 CD320 KIF7 ARRDC4 WFS1 CCDC198 SLC6A6 TGM2 CEMIP2 ANKRD50 LRFN4 DHRS2 IL12A LOX ABCB4 SPEF1 PTGES STOM TP53I11 CRYAB P2RY1 MYO3A KIF3A SCGB1A1 ILDR1 EEPD1 NDRG1 TUBB2A WNT10A PYGL CPLX1 EGR3 IL18R1 VASH2 JUN TBX21 BASP1 ZDHHC18 PLPP3 OPHN1 TSC22D3 HAS2 FANCL LRRC19 GPNMB FGFBP1 PTGIS CCDC154 SELENBP1 MVB12B SNX10 IL11 SCAMP5 SULF2 NRG1 HSPB1 BPIFA1 SNTA1 BCL2L11 SYT13 KCNJ16 SMAD3 RIPOR3 GEM ANGPTL4 PCBD1 PLBD1 SLC12A2 TFF1 PLEKHA6 KRT27 RAB6B PADI2 ERN2 PPM1H NCK2 DLX2 ANO9 PLXNC1 CLU GJA1 ADCY4 VCAN SDC1 DENND2B TSPAN13 MUC20 IGSF23 PTGS2 SNAP91 RGS2 OMG KIAA1755 PLA2G6 TMEM132E GALE CFI BCORL1 PIK3CD MGAT5B PDGFB MT2A FN1 ERMP1 SACK1A ARRDC5 EGFL7 FLRT2 P3H2 AXL ASS1 VASN SEMA7A ZBTB8A APBB1IP KIAA1614 HAPLN3 MEIOB TULP4 LRRC8C IFI6 ANXA5 MAMSTR ITGB3 FSCN1 SIGLEC1 HAGHL HOOK2 ICA1 TGM1 A4GALT IGSF3 CHST4 PARP1 MILR1 PIGR CAV1 RCN1 CDHR2 TMEM97 OSGIN1 RIMBP2 ARNT2 DNMT3B EGR2 SPA17 ANO1 PCSK1 IL4I1 ADGRG3 BPHL SLC25A33 CATSPERG FNDC1 CCL26 PPP1R14C TREM1 MTERF2 DUSP10 OSMR PLAUR NOVA2 PLEKHG1 PNMA1 TMEM37 SMAD7 GPX2 CDK5R1 RASA3 PLOD2 PKP4 COL5A1 CCL7 LRRC75A SLC39A14 BMF EXD2 SLCO1A2 BTN2A2 OSM GRB10 LXN CA11 ST3GAL3 UPK3B SH3RF3 CA13 UBE2QL1 EMP3 ALDH1A1 DHRS3 PDLIM2 KRT26 GABRE DGKH GAL3ST1 KRT25 MT1E WIPF1 EGR1 MT-ND1 SMTNL2 TMEM64 ABLIM2 TPMT FUCA1 PPP1R1B SFTA2 ADAP1 C1R IL18BP STON2 GSE1 SPIRE2 TULP2 DNAH17 ITPK1 SKIL PRDX6 B4GALNT2 PCSK4 SYT16 ZNF608 EEIG2 EVI2B MT-CO3 IL6ST PHACTR2 FOXA1 MMP19 AMHR2 CITED2 RHOB IL33R LGALS2 PDZK1IP1 MTA3 CEACAM20 KLHL14 CCL17 PNP YBX2 BMPR1B TCEA3 LY6E CLTCL1 ZSWIM4 HSPB8 NFIX COL15A1 GPR157 NOTCH4 ARHGAP33 CSAD CCDC148 BCAR1 FRMD3 ADD2 SCEL SALL2 LIMS2 TCTN1 VIM ID1 METRNL G0S2 CDC42EP1 PSD RAB17 SPRY1 MEOX1 CDSN CYP26B1 GAD2 PEAR1 ACKR3 PRIMPOL PLEKHG4 ST3GAL4 ITGB6 AKAP12 GFOD1 ID3 ASB9 TMCC2 EDNRB MAST4 FOXF1 P4HTM NEDD9 SPRY4 SOX4 TIMP3 FAM89B RAPGEFL1 EZR CA12 FSTL1 RIN3 CARF MYOZ1 ADGRG5 MSC CASP12 INPP4A OASL SUSD2 YPEL4 PID1 RNF128 ODAD1 RAB32 GRK3 SEMA5A SLPI OCIAD2 LGALS1 LMO7 ZNF668 INHBA KLHL8 PRRX2 PDIA5 AREG ARSB SYN1 LYPD3 ACSL5 KIF21B PPP1R13L NREP PTPRU STAP2 FSTL3 DOCK4 SPHK2 EDN1 PRSS22 CAB39L NCF4 DKK3 DPP4 PHLDB3 RAI14 ABCC4 SEC14L3 MALL SLC60A1 ESM1 PHYHIPL CAPN13 LDHD PPFIBP2 MYOCD CAV2 NAV2 CTSE INSYN1 NPTX2 TMEM171 PODXL CLIC2 CHN2 S100A5 PTAFR DEGS2 XAF1 ZYX PTMA ZCWPW1 VSIR CD177 FASN NRIP1 SAA1 PDGFA DUSP4 STRA6 MAF SHH ITM2B SHROOM1 FBXO27 PAX8 DKKL1 TLE1 FAM13C FGF21 ITK TFAP2A TMEM263 COL27A1 RASSF10 ABCA12 ETHE1 AP3M2 WNT5A F11 ZNF609 KIF12 RBKS SEL1L3 CLDN1 FBLIM1 ECM1 FAM171A1 USH1C NOTCH1 SAT1 KLHL13 MYL9 TMEM154 NETO2 MYH10 LTBP4 PHLDA1 PTGER4 ACHE CHST10 GRAMD1C NUDT16 SEPTIN8 SLC23A2 IGSF22 ABCC5 VAV3 KIF26B DHRS11
Column: TBED-2026-2088414-s004.xlsx-sheet1-GeneSymbol

Paper: PMC13687935
